Paper: PMC2721385
Source: Rummagene, which extracts columns of genes from supplementary tables. Genes are given as human symbols even where the study used another organism, and not in the table's order.

Column: BTT-2-547.nxml--Symbol
Caption: various genes related to apoptosis, cell survival, and signal transduction molecules. As shown in **Table 2**  Gene array analysis of transduced HUVECsTRB3GNB1IMPDH1SHIPMTCP1p110alphap110betap55 gammaPPP2R3APPP2R5EPKC alphaGSK3MEKK5/ASK1AFX1c-MycKBF1IKBA/MAD-3IKKA/IKK1Pak1GAB2NAIPTRAILTRANCE4-1BB-L4-1BBMIP-1a/SCYA3UGT1A9
Genes (27): CCL3, CHUK, FOXO4, GAB2, GNB1, GSK3B, IMPDH1, INPP5D, MAP3K5, MTCP1, MYC, NAIP, NFKB1, NFKBIA, PAK1, PIK3CA, PIK3CB, PIK3R3, PPP2R3A, PPP2R5E, PRKCA, TNFRSF9, TNFSF10, TNFSF11, TNFSF9, TRIB3, UGT1A9

Column: BTT-2-547.nxml--Gene_name
Genes (14): FOXO4, GAB2, GNB1, IMPDH1, INPP5D, MTCP1, MYC, NAIP, NFKB1, PPP2R3A, PPP2R5E, TNFSF10, TNFSF11, UGT1A9
